Paper: PMC7763280
Source: Rummagene, which extracts columns of genes from supplementary tables. Genes are given as human symbols even where the study used another organism, and not in the table's order.

Column: animals-10-02358.nxml--Gene
Caption: the sizes of the amplified fragments of all of the transcripts are shown in **Table 1**  Sequences of PCR primers (F = forward, R = reverse) and GenBank codes for gene transcripts used to assess the relative mRNA abundance of PPARγ, PPARδ, OCT4, SOX2, PLAC8, IGF1R, IGF2R, and GAPDH in bovine embryos at different stages of development. Amplicon sizes are expressed in the number of base pairs (bp)PPARγPPARδOCT4SOX2PLAC8IGF1RIGF2RGAPDH
Genes (6): GAPDH, IGF1R, IGF2R, PLAC8, POU5F1, SOX2
